Paper: PMC12190249
Source: Rummagene, which extracts columns of genes from supplementary tables. Genes are given as human symbols even where the study used another organism, and not in the table's order.

Column: cancers-17-01947.nxml-Table_2-Mutation_Target
Genes (6): ALK, BRAF, EGFR, KRAS, RET, ROS1
